Paper: PMC9177866
Gene lists read by software from the paper's tables and supplementary files (Rummagene). Names were converted to human gene symbols, whatever the organism studied; row order is not kept.

Column: main.nxml--Target_genes
Caption: expression of human gingival fibroblasts differed statistically between the study groups (p-value = 0.024; **Table 3**)  Comparison of mean rank values of human gingival fibroblast samples among individual targeted genesS-NCOLIALAMA3TGFBR2TGFB3MK167CCNB1CD44
Genes (5): TGFBR2, CD44, TGFB3, CCNB1, LAMA3
